Paper: PMC6391173
Source: Rummagene, which extracts columns of genes from supplementary tables. Genes are given as human symbols even where the study used another organism, and not in the table's order.

Column: v1.xml-Table_2-Distance
Genes (5): ACKR2, CENPX, DIO2, MAB21L3, UBA7
